Gene lists read by software from the paper's tables and supplementary files (Rummagene). Names were converted to human gene symbols, whatever the organism studied; row order is not kept.

Genes (7): SLC10A1 SLC10A6 SLC10A2 SLC10A5 SLC10A7 SLC10A4 SLC10A3
Column: v1.xml-Table_1-SLC10_-_Sodium_bile_salt_cotransport_family

Paper: PMC3602841
